Paper: PMC12858720
Source: Rummagene, which extracts columns of genes from supplementary tables. Genes are given as human symbols even where the study used another organism, and not in the table's order.

Column: 43556_2026_Article_403.nxml-Table_1-TGF-β_Ligands
Genes (17): AMH, BMP10, BMP15, BMP3, BMP4, BMP5, BMP6, BMP7, BMP8B, GDF10, GDF11, GDF3, GDF5, GDF6, GDF7, GDF9, NODAL
